Source: Rummagene, which extracts columns of genes from supplementary tables. Genes are given as human symbols even where the study used another organism, and not in the table's order.

Genes (105): SMARCD1, POU2F2, TXN2, FNIP2, MAGEA11, TEAD2, HSPA1A, IL17RA, EGFR, TBP, OSGEP, PSMC3IP, NCOA2, MED1, COPS6, SF3A1, DAXX, SFPQ, FBXW7, NCOA1, CEP43, FKBP4, DNMT3L, EP300, TES, TP53, ATG16L1, UBE2I, NEDD4L, TDG, DYNLT1, PRKDC, NR4A1, SMARCA4, HDAC1, HNRNPU, NR2F6, TADA2A, IDE, ELAVL1, PELP1, ADA, POU1F1, DCAF6, NCOR2, CREBBP, STUB1, RANBP9, TRIM24, BAG1, HSPA4, PLEKHA4, FOXL1, VIRMA, SFN, LCK, CREB1, PPARGC1A, RELA, CD4, TTC5, HSP90AA1, ZBTB16, SGTA, HMOX2, CEBPB, PTMS, RPS6KA5, FKBP5, MBOAT1, PTGES3, DAP3, STAT5B, RAD54L2, KAT5, NR1H3, CCDC6, LRIF1, NCOA4, CERK, TSG101, PIAS2, CD3G, NR2F2, NR3C2, SMAD3, SVIL, HDAC6, TGFB1I1, MED25, TRIM28, NR3C1, NCOA6, FOXJ2, POU2F1, NRIP1, SET, FYN, DDX54, CEBPA, NCOR1, ARRB1, TXN, FNIP1, ANLN
Column: ao0c03597_si_002.xlsx-Table_S1-Unnamed_7
Caption: ao0c03597_si_002.xlsx

Paper: PMC7689662
